Source: Rummagene, which extracts columns of genes from supplementary tables. Genes are given as human symbols even where the study used another organism, and not in the table's order.

Genes (13): AHR, BCL2, COL1A2, COL2A1, COL4A1, CYP1A1, CYP2C18, CYP2D6, CYP3A4, MMP1, MMP2, TIMP2, TIMP3
Column: main.nxml-Table_2-Gene

Paper: PMC12056788
